Paper: PMC5579510
Source: Rummagene, which extracts columns of genes from supplementary tables. Genes are given as human symbols even where the study used another organism, and not in the table's order.

Column: emm2017116x1.docx-0-Gene
Caption: Click here for additional data file
Genes (19): SIRT1, SIRT5, LEP, CCL5, MMP3, MMP1, SIRT7, IL6, SIRT6, NAMPT, SIRT2, SIRT4, GAPDH, APLN, PTGS2, SIRT3, ADIPOQ, RETN, CXCL8
